Source: Rummagene, which extracts columns of genes from supplementary tables. Genes are given as human symbols even where the study used another organism, and not in the table's order.

Genes (27): ARID1A BMI1 BRWD1 CLCC1 COMMD3-BMI1 CPLANE1 GTF2H2 INTS8 MAPK1IP1L MED16 MITF PPP4R3A RTL8C SLC35A3 SNX14 SP2 SRBD1 TERF2 THAP12 TM9SF3 TTC1 TXNDC5 USP45 WASF1 WDR47 WIPF2 ZBTB41
Column: DataSheet_1.doc-1-Gene_name
Caption: also enrolled 55 healthy individuals from different clinical centers reported in previous research ( **Supplementary Data 1**)  Click here for additional data file

Genes (28): ARID1A ATF7-NPFF BMI1 BRWD1 CLCC1 COMMD3-BMI1 CPLANE1 GTF2H2 INTS8 MAPK1IP1L MED16 MITF PPP4R3A RTL8C SLC35A3 SNX14 SP2 SRBD1 TERF2 THAP12 TM9SF3 TTC1 TXNDC5 USP45 WASF1 WDR47 WIPF2 ZBTB41
Column: DataSheet_1.doc-1-Ensembl_ID
Caption: also enrolled 55 healthy individuals from different clinical centers reported in previous research ( **Supplementary Data 1**)  Click here for additional data file

Paper: PMC9124963
